Paper: PMC3867468
Source: Rummagene, which extracts columns of genes from supplementary tables. Genes are given as human symbols even where the study used another organism, and not in the table's order.

Column: pone.0083859.s005.xls-Supplementary_Table_S2-Cancer_genes
Caption: of the molecular features of the 53 samples is presented in Table S1 in **File S1**  Tables S1-S3. Table S1: Summary of the molecular features of the 53 tumour samples. Table S2: Summary of the 64 deleted FMCR. Table S3: Summary of the 32 gained FMCR. (XLS)  Click here for additional data file
Genes (14): ARID1A CDKN2C COL11A1 CUX1 ELL FANCE FHIT MAP2K4 NUP98 PDGFB RECQL4 SMAD4 STK11 THRAP3

Column: pone.0083859.s005.xls-Supplementary_Table_S3-Cancer_genes
Genes (5): CNNM4 FGFR1 MYC PAX7 SLC6A3
